Source: Rummagene, which extracts columns of genes from supplementary tables. Genes are given as human symbols even where the study used another organism, and not in the table's order.

Genes (1754): AARS1 ABCB6 ABCC1 ABCC10 ABCC3 ABCC4 ABCC5 ABCE1 ABCF2 ABHD17A ABHD2 ACACA ACBD3 ACKR2 ACLY ACO1 ACSL3 ACSL4 ACTA2 ACTB ACTL6A ACTN1 ACTN4 ACTR10 ACTR2 ACTR3 ADAM15 ADAM9 ADGRG1 ADH5 ADIPOR1 ADRM1 ADSS2 AFF4 AHCY AHCYL1 AHNAK AIMP1 AIMP2 AKAP12 AKR1B1 ALCAM ALDH1A3 ALDH9A1 ALDOA ALDOC ALYREF AMBRA1 AMD1 AMIGO2 AMOTL2 ANAPC5 ANKFY1 ANKHD1 ANKIB1 ANKLE2 ANKRD13A ANP32A ANP32B ANP32E ANTXR1 ANTXR2 ANXA1 ANXA11 ANXA2 ANXA3 ANXA5 ANXA9 AP1B1 AP1G1 AP1M1 AP1M2 AP2A1 AP2B1 AP2M1 AP2S1 AP3B1 AP4M1 APEX1 APEX2 APLP2 APOL1 APOL2 APOL6 APP APPL1 ARCN1 ARF3 ARF4 ARF6 ARFGEF1 ARFRP1 ARHGAP1 ARHGAP29 ARHGDIA ARHGEF40 ARIH1 ARL1 ARL15 ARL2 ARL4D ARL6IP1 ARL8A ARL8B ARMC1 ARMCX3 ARPC1B ARPC2 ARPC3 ARPC5 ARPC5L ARRDC3 ARVCF ASCC3 ASH2L ASNS ASS1 ASXL1 ASXL2 ATF7IP ATG9A ATIC ATP11A ATP11C ATP13A1 ATP13A3 ATP1A1 ATP1A3 ATP1B1 ATP2A2 ATP2B1 ATP2B4 ATP2C1 ATP5F1B ATP6V0A2 ATP6V1E1 ATP8B1 ATR ATXN10 ATXN3 AUP1 AURKB AVEN AXL AZIN1 BAG1 BAG2 BAIAP2 BAIAP2L1 BASP1 BCAM BCAP31 BCL2L1 BCORL1 BEX2 BIRC2 BIRC3 BIRC6 BKGD BNIP3 BRAP BRCC3 BSG BTF3 BTN2A1 BUB1B BUB3 BUD23 BUD31 C11orf58 C12orf75 C14orf93 C3orf38 C5orf15 C8orf58 CA3 CAB39 CACYBP CAD CADM1 CALCOCO2 CALM1 CALR CALU CAND1 CAP1 CAPN1 CAPN15 CAPN2 CAPN6 CAPRIN1 CAPZA1 CAPZB CARHSP1 CASK CAST CAV1 CAVIN1 CAVIN2 CBR1 CBX1 CBX3 CBX5 CBX6 CCAR2 CCDC14 CCDC47 CCDC50 CCDC6 CCDC8 CCDC85B CCND1 CCND2 CCNYL1 CCT2 CCT3 CCT4 CCT5 CCT6A CCT7 CCT8 CD151 CD276 CD320 CD40 CD44 CD46 CD47 CDA CDC123 CDC20 CDC37 CDC42 CDC42EP1 CDC42EP4 CDC50A CDC73 CDH1 CDH2 CDH3 CDH6 CDK1 CDK2 CDK5RAP3 CDYL CEBPZOS CEMIP2 CENPL CEP131 CERS2 CETN2 CFAP20 CFAP36 CFL1 CHCHD3 CHD4 CHIC2 CHMP1B CHMP2A CHMP4B CHORDC1 CHP1 CHPF CIB1 CKAP2L CKLF CKS2 CLCC1 CLDN1 CLDN16 CLDN3 CLDN4 CLDN6 CLDN7 CLIC1 CLIC4 CLINT1 CLPTM1 CLTA CLTC CLUH CMAS CMIP CNN3 CNNM3 CNNM4 CNOT9 CNP COPA COPB1 COPE COPG1 COPS2 COPS3 COPS6 COPS7B COPZ1 CORO1C COXFA4 CPNE1 CPNE3 CPSF6 CRABP2 CREB1 CRIM1 CRIP1 CRIPT CRY1 CRY2 CSDE1 CSE1L CSNK1A1 CSNK1D CSNK1G3 CSRP1 CSTF2 CSTF2T CTBP2 CTDSP2 CTNNA1 CTNNB1 CTNND1 CTPS1 CTTN CUEDC1 CUEDC2 CUL1 CUL2 CUL3 CUL4B CUL5 CUL7 CUL9 CYB561 CYB5R3 CYFIP1 CYP4F11 CYP51A1 CYRIB DAG1 DARS1 DAZAP2 DBN1 DCAF4 DCAF5 DCAF7 DCAF8 DCBLD2 DCPS DCTN4 DCUN1D1 DCXR DDB1 DDI2 DDOST DDR1 DDX17 DDX24 DDX39A DDX39B DDX3X DDX46 DDX5 DEK DENND4C DES DFFA DHCR24 DHRS1 DHRS3 DHX9 DIAPH1 DKC1 DLG1 DLG3 DNAJA1 DNAJA2 DNAJA4 DNAJB12 DNAJB2 DNAJB6 DNAJC21 DNAJC5 DNAJC7 DNAJC9 DNMT1 DPM1 DPY30 DRG1 DST DSTN DTX3L DUSP14 DUSP3 DYNC1H1 DYNC1I2 EEA1 EEF1A1 EEF1A2 EEF1B2 EEF1D EEF1G EEF2 EEF2K EFNB1 EGFR EHD1 EHD3 EHD4 EHMT1 EHMT2 EIF1 EIF1AX EIF2A EIF2AK2 EIF2S1 EIF2S2 EIF2S3 EIF3A EIF3B EIF3CL EIF3D EIF3E EIF3G EIF3H EIF3I EIF3K EIF3M EIF4A1 EIF4B EIF4G1 EIF4G2 EIF5A ELAVL1 ELAVL2 ELMO2 ELOF1 ELP3 EMB EMC7 EMC8 EMD EMG1 EML3 ENC1 ENO1 ENY2 EPB41L2 EPCAM EPHA1 EPHA2 EPHX1 EPM2AIP1 EPN1 EPN2 EPN3 EPRS1 EPS15 EPS15L1 ERBB2 ERBB3 ERBB4 ERGIC3 ERH ESYT1 ETF1 ETS1 EVA1A EWSR1 EXOC6 EZR F11R F2R F2RL1 F3 FADS3 FAF1 FAF2 FAIM FAM111A FAM111B FAM193B FAM234A FANCD2 FANCI FARSA FARSB FAS FASN FBL FBXO28 FCGRT FCHO2 FDPS FGFR4 FH FHL2 FHL3 FIBP FIP1L1 FIS1 FKBP1A FKBP4 FLII FLNA FLNB FLNC FLOT1 FLOT2 FMR1 FN3KRP FNBP1 FNBP1L FRYL FSD1 FUS FXR1 G3BP1 G3BP2 G6PD GAPDH GAPVD1 GART GBE1 GBP2 GCH1 GDAP2 GDI2 GDPD5 GEMIN5 GET3 GFUS GGA1 GGA3 GGCX GIGYF2 GINM1 GIPC1 GJA5 GJB2 GJC1 GLRX3 GLTP GLUL GLYR1 GMFB GMPS GNA11 GNA12 GNA13 GNAI2 GNAQ GNAS GNB1 GNB2 GNG12 GNG4 GNG5 GNPDA1 GOLGA7 GOSR2 GPAA1 GPI GPNMB GPR108 GPR143 GPRC5A GPRC5C GPS1 GRB2 GSK3A GSN GSTO1 GSTP1 GTF2A2 GTF2I GYS1 H1-3 H1-5 H2AC20 H2AC21 H2AC4 H2AX H2AZ1 H2AZ2 H2BC1 H2BC11 H2BC14 H2BC18 H2BC3 H3-3A H3C1 H4C1 HADHA HAT1 HBEGF HBS1L HCFC1 HDAC11 HDAC2 HDGF HDLBP HECTD1 HERC1 HERC2 HGS HIP1 HIVEP1 HK1 HK2 HLA-A HLA-B HLA-C HM13 HMGA1 HMGB1 HMGB2 HMGB3 HMGCR HMGN1 HMGN2 HNRNPA1 HNRNPA2B1 HNRNPA3 HNRNPAB HNRNPC HNRNPD HNRNPF HNRNPH2 HNRNPK HNRNPL HNRNPM HNRNPR HNRNPU HNRNPUL2 HPRT1 HRH1 HSD17B11 HSD17B12 HSDL1 HSP90AA1 HSP90AB1 HSP90B1 HSPA1A HSPA4 HSPA5 HSPA8 HSPB1 HSPBP1 HSPD1 HSPH1 HTATIP2 HUS1 HUWE1 ICAM1 IDH1 IFITM3 IFNGR1 IGF1R IGF2BP1 IGF2BP2 IGF2BP3 IGF2R IGSF3 IKBKG IL13RA1 IL32 ILF2 ILF3 ILRUN IMPDH1 IMPDH2 INSR INTS2 INTS7 INTS8 IQGAP1 IRAK1 IST1 ITCH ITGA2 ITGA3 ITGA6 ITGB1 ITGB3 ITGB5 ITGB8 ITM2B ITM2C ITPA JAK1 JAK2 JOSD1 KARS1 KCNN4 KCTD10 KDM5B KHDRBS1 KHNYN KIAA0319L KIF11 KIF23 KIF2A KIF2C KIF4A KIFC1 KIRREL1 KLHL11 KPNA2 KPNB1 KRAS KYAT3 L1CAM LAGE3 LAMTOR1 LAP3 LAPTM4A LAPTM4B LARS1 LASP1 LBR LDHA LDHB LEMD3 LEO1 LGALS1 LGALS3 LGALS8 LIN7C LLGL2 LMAN1 LMAN2 LMBRD2 LMNA LMNB1 LMNB2 LNX2 LPCAT2 LPP LRBA LRP12 LRP4 LRR1 LRRC58 LRRC59 LRRN1 LRRN4 LSM12 LSM6 LSM7 LSR LSS LTA4H LYN MACC1 MACF1 MACROH2A1 MACROH2A2 MAD2L1 MAGED1 MAGED2 MAN2C1 MANEAL MAP1B MAP2K2 MAP2K3 MAP2K6 MAPRE1 MARCKS MARVELD2 MAT2A MATR3 MCAM MCL1 MCM2 MCM3 MCM4 MCM6 MCM7 MCMBP MDH1 MERTK MET METAP2 MEX3C MFAP3L MFN2 MGMT MGRN1 MGST1 MIB1 MIF MINDY1 MINDY2 MKRN1 MLLT11 MMP15 MORC3 MORF4L1 MORF4L2 MPRIP MPZL1 MPZL2 MRC2 MRE11 MSH6 MSN MT2A MTA2 MTCL2 MTHFD1 MTHFD2 MTPN MTX1 MVP MX1 MYH10 MYH14 MYH9 MYL12B MYL6 MYO1B MYO1C MYO6 MYOF MYSM1 NAA10 NAA15 NAA50 NACA NACAD NAMPT NAP1L1 NAP1L4 NAPA NAPEPLD NARS1 NASP NBR1 NCAM1 NCAPG NCKAP1 NDC1 NDFIP1 NDFIP2 NDUFA8 NECTIN2 NECTIN3 NECTIN4 NEDD4L NEDD8 NEDD9 NF2 NFE2L1 NGLY1 NHERF1 NHP2 NIBAN1 NIBAN2 NKIRAS2 NME2 NOL11 NOLC1 NONO NOP56 NOSIP NOTCH1 NOTCH2 NPDC1 NPLOC4 NPM1 NR2F1 NR3C1 NRAS NRCAM NRDC NRSN2 NSDHL NSF NSFL1C NUB1 NUCKS1 NUCLEOLIN NUDC NUDCD3 NUDT16L1 NUDT21 NUDT22 NUFIP2 NUMB NUP107 NUP133 NUP153 NUP155 NUP188 NUP205 NUP35 NUP50 NUP58 NUP85 NUP93 NUP98 NUTF2 OBSL1 OCLN OCRL OGA OGT OPTN OSBP OSBPL2 OSBPL3 OSTM1 OTUB1 OTUB2 OTUD5 OTUD7B OTULIN PA2G4 PABPC1 PABPC4 PACSIN3 PAFAH1B1 PAICS PAPSS1 PARD6B PARP10 PARP14 PAWR PCBP1 PCBP2 PCDH1 PCDHB2 PCDHGC3 PCID2 PCLAF PCM1 PCNA PCNX1 PCNX3 PDCD10 PDCD6IP PDE4DIP PDE8A PDLIM7 PDZK1 PEA15 PEG10 PEX19 PFDN5 PFKFB3 PFKL PFKM PFKP PFN1 PGAM1 PGAM5 PGD PGK1 PGRMC2 PHGDH PHIP PHLDA1 PI4K2A PI4KA PICALM PIEZO1 PIK3C2A PIN1 PIP5K1A PITHD1 PITPNA PJA2 PKLR PKM PKN2 PKP2 PLAA PLCB4 PLCG1 PLCXD1 PLEC PLEKHA1 PLK2 PLPP3 PLS3 PLSCR1 PLXNA1 PLXNB2 PMAIP1 PML PMM1 PMS2 PNMA1 PNN PNP PNPLA2 PODXL POLI POLR2A POLR2F POLR2L POLR3A POM121 POMP POR PPCS PPIA PPID PPIL4 PPL PPM1B PPM1G PPP1CA PPP1CB PPP2CA PPP2CB PPP2R1A PPP4C PRDX1 PRDX2 PRDX4 PRDX5 PRDX6 PREB PRIM2 PRKACA PRKACB PRKAG1 PRKAR1A PRKAR1B PRKCD PRKDC PRMT1 PRMT5 PRPF40A PRPF8 PRPSAP1 PRRC2C PRXL2B PSAT1 PSEN1 PSIP1 PSMA1 PSMA2 PSMA3 PSMA4 PSMA5 PSMA6 PSMA7 PSMB1 PSMB2 PSMB3 PSMB4 PSMB5 PSMB7 PSMC1 PSMC2 PSMC3 PSMC4 PSMC5 PSMC6 PSMD1 PSMD10 PSMD12 PSMD13 PSMD2 PSMD3 PSMD4 PSMD5 PSMD6 PSMD7 PSMD8 PSMD9 PSME1 PSME2 PSME3 PSMG1 PSMG2 PTBP1 PTBP3 PTGES3 PTK7 PTMA PTOV1 PTP4A1 PTPN23 PTPRA PTPRF PTPRJ PTPRS PTTG1IP PUF60 PUM1 PXN PYGL PYROXD1 QDPR QRICH1 RAB10 RAB11A RAB11B RAB11FIP1 RAB11FIP5 RAB13 RAB14 RAB18 RAB1A RAB21 RAB23 RAB2A RAB34 RAB35 RAB3GAP2 RAB5B RAB5C RAB5IF RAB7A RABAC1 RABEP2 RABGEF1 RABGGTB RAC1 RAC2 RACGAP1 RACK1 RAD18 RAD21 RAD23A RAD23B RAI14 RALA RALY RAN RANBP1 RANBP2 RANGAP1 RAP1B RARS1 RASA3 RBBP5 RBCK1 RBM12 RBM22 RBMS1 RBMS2 RBMX RBSN RBX1 RCBTB1 RCC2 RDH11 RDX RECQL REEP4 REEP5 RELL1 RER1 RFC4 RFTN1 RHBDF2 RHBDL2 RHOA RHOBTB3 RHOC RHOD RHOT1 RIN2 RIOK3 RIPK2 RMDN3 RNF114 RNF115 RNF122 RNF13 RNF149 RNF167 RNF168 RNF169 RNF185 RNF213 RNF220 RNF25 RNF31 RNF34 RNF5 RNH1 RNMT ROR1 RP2 RPA1 RPL10 RPL10A RPL11 RPL12 RPL13 RPL13A RPL14 RPL15 RPL17 RPL18 RPL18A RPL19 RPL22 RPL23 RPL24 RPL26 RPL27 RPL27A RPL28 RPL3 RPL30 RPL31 RPL32 RPL34 RPL35 RPL35A RPL37 RPL4 RPL5 RPL6 RPL7 RPL7A RPL9 RPLP0 RPLP1 RPLP2 RPS10 RPS12 RPS13 RPS14 RPS15 RPS15A RPS16 RPS17 RPS18 RPS19 RPS2 RPS20 RPS21 RPS24 RPS25 RPS26 RPS27A RPS28 RPS29 RPS3 RPS3A RPS4X RPS6 RPS7 RPS8 RPS9 RPSA RRAS2 RRBP1 RRM1 RRM2 RRP15 RSF1 RSPRY1 RTL8A RTL8B RTN3 RTN4 RTRAF RUNX1 RUVBL1 S100A10 S100A11 S100A13 S100A14 S100A16 S100A2 S100A6 SAE1 SAFB SAFB2 SAMD4B SAMHD1 SAP18 SAR1A SARNP SBDS SCAF1 SCAF11 SCAMP1 SCAMP3 SCAMP4 SCARB1 SCCPDH SCP2 SDC1 SDC2 SDC4 SDHA SDSL SEC11A SEC13 SEC14L1 SEC22B SEC23IP SEC24C SEC31A SEC61A1 SEC61G SEC62 SELENOK SELENOS SEMA4B SEPHS1 SEPTIN11 SEPTIN2 SEPTIN7 SEPTIN9 SERBP1 SERPINH1 SET SF1 SF3A1 SF3B2 SF3B6 SFN SFPQ SGPL1 SGTA SH3BP4 SH3GL1 SHARPIN SHKBP1 SHOC2 SIRPA SIVA1 SKIC3 SKP1 SLC12A2 SLC12A4 SLC12A6 SLC12A7 SLC16A1 SLC16A3 SLC16A5 SLC18B1 SLC19A1 SLC1A3 SLC1A4 SLC1A5 SLC20A1 SLC20A2 SLC22A5 SLC23A2 SLC25A5 SLC26A11 SLC26A2 SLC26A6 SLC27A2 SLC29A1 SLC2A1 SLC2A3 SLC30A1 SLC34A2 SLC38A2 SLC39A10 SLC39A14 SLC39A6 SLC3A2 SLC43A2 SLC43A3 SLC44A2 SLC45A4 SLC4A2 SLC4A7 SLC5A3 SLC5A6 SLC6A11 SLC6A6 SLC6A8 SLC6A9 SLC7A1 SLC7A11 SLC7A2 SLC7A5 SLC9A8 SLCO2A1 SLCO4A1 SLFN5 SMAGP SMARCA1 SMARCA4 SMARCA5 SMARCC2 SMARCD1 SMARCE1 SMC1A SMC3 SMC4 SMCHD1 SMIM14 SMN1 SMPD4 SNAP23 SND1 SNF8 SNRNP200 SNRPA SNRPB2 SNRPD2 SNRPE SNRPG SNU13 SNX1 SNX2 SNX8 SORD SP140L SPART SPINT2 SPRTN SPTAN1 SPTBN1 SQLE SQSTM1 SRI SRP14 SRP54 SRP68 SRP72 SRP9 SRPRB SRRT SRSF1 SRSF2 SRSF6 SRSF7 SRSF9 SSB SSR3 SSR4 SSRP1 ST13 ST14 STAM STAM2 STAMBP STAU1 STEAP3 STEEP1 STIMATE STIP1 STK24 STMN1 STRA6 STT3A STX10 STX12 STX3 STX4 STX5 STX7 STXBP2 STXBP3 SUB1 SUGT1 SUMO1 SUMO2 SUMO3 SUN1 SUPT16H SUPT4H1 SUPT5H SVIP SYAP1 SYNCRIP SYNPO SYS1 SYT11 SYT13 SYTL3 TAB2 TACC3 TACSTD2 TAGLN2 TALDO1 TANK TAOK1 TAP2 TAPBP TARDBP TATDN1 TAX1BP1 TBC1D15 TBC1D5 TBCA TBCB TCAF1 TCEAL2 TCEAL4 TCERG1 TCIRG1 TCP1 TDP2 TERF2IP TFG TFRC TGFBR1 TGFBR2 TGM2 THBD THG1L THOC3 TJP1 TJP2 TJP3 TK1 TKT TLE1 TLN1 TM7SF3 TM9SF3 TMBIM6 TMED9 TMEM165 TMEM185B TMEM201 TMEM209 TMEM230 TMEM237 TMEM248 TMEM51 TMEM59 TMEM87A TMEM9 TMPO TMSB10 TMSB4X TMUB1 TMX3 TNFAIP1 TNFAIP2 TNFAIP3 TNFRSF10B TNFRSF12A TNFRSF1A TNPO1 TOLLIP TOM1 TOM1L1 TOM1L2 TOMM20 TOMM34 TOMM40 TOMM7 TOMM70 TOP2A TOP2B TOPORS TP53 TPD52 TPD52L1 TPD52L2 TPI1 TPM1 TPM2 TPM3 TPM4 TPP2 TPR TPT1 TRA2A TRAF2 TRAF3 TRAF4 TRAPPC11 TRAPPC13 TRAPPC5 TRIM25 TRIM28 TRIM29 TRIM32 TRIM33 TRIM38 TRIM44 TRIM47 TRIP12 TRMT112 TRPC4AP TSN TSNAX TSR3 TTLL12 TTYH3 TUBA1B TUBA4A TUBB TUBB2A TUBB3 TUBB4B TUBG2 TUFM TULP3 TXN TXNDC17 TXNIP TXNL1 TXNRD1 TYSND1 U2AF1 UAP1 UBA1 UBA2 UBA3 UBA6 UBAC1 UBAP1 UBAP2L UBE2A UBE2C UBE2D3 UBE2E1 UBE2G2 UBE2H UBE2I UBE2J1 UBE2K UBE2L3 UBE2M UBE2N UBE2O UBE2S UBE2T UBE2V2 UBE2Z UBE3A UBE4B UBFD1 UBL5 UBQLN1 UBQLN2 UBQLN4 UBR1 UBR2 UBTD2 UBXN1 UBXN2A UBXN4 UBXN7 UCHL1 UCHL5 UCK2 UCKL1 UFC1 UFD1 UGCG UIMC1 UPF1 UQCRB USP1 USP10 USP11 USP13 USP14 USP20 USP22 USP24 USP25 USP28 USP34 USP36 USP5 USP7 USP9X UTP15 UTP18 UTP4 UTRN VAMP3 VAMP7 VAMP8 VANGL1 VANGL2 VAPA VARS1 VASN VASP VAT1 VAV2 VBP1 VCL VCP VCPIP1 VDAC1 VDAC3 VIM VPS13C VPS26A VPS26B VPS33A VPS35 VPS45 VPS52 VSIR VTI1A WARS1 WASF2 WBP2 WDR1 WDR44 WDR45B WDR6 WDR81 WIZ WLS WRNIP1 XDH XIAP XKR7 XPC XPO1 XPR1 XRCC5 XRCC6 YARS1 YBX1 YBX3 YES1 YIPF2 YIPF3 YIPF4 YME1L1 YWHAB YWHAE YWHAG YWHAH YWHAQ YWHAZ ZDHHC20 ZFAND6 ZFP36L1 ZFTRAF1 ZFYVE16 ZFYVE28 ZMPSTE24 ZMYND11 ZNF280C ZNF451 ZNF460 ZNFX1 ZNRD2 ZPR1 ZSWIM6 ZUP1 ZW10 ZWINT ZZEF1
Column: mmc2.xlsx-H1_ubi_8v0Hr-GeneID; mmc2.xlsx-H1_ubi_0v24Hr-GeneID; mmc2.xlsx-H2_ubq-GeneID; mmc2.xlsx-H3_ubi_0v8Hr-Unnamed_0; mmc2.xlsx-H3_ubi_0v24Hr-Unnamed_0
Caption: (mapping to 646 proteins), and 437 pTyr sites (mapping to 48 proteins; Figure S1B; **Table S1**)  Table S1. Results of association testing to identify individual proteomic or RNA features, related to Figures 1 and 3Differential proteogenomic features were identified that associated with 3 hypotheses, as follows. Hypothesis 1: Platinum induces changes in both sensitive and resistant cell lines (i.e., a combined analysis of all cell lines). Hypothesis 2: Sensitive and Resistant cell lines differ at baseline (mock). Hypothesis 3: Platinum-induced changes differ between Sensitive and Resistant cell lines. On the “Assn test Summary” worksheet, the number of significant proteins, PTMs or RNAs under each hypothesis are shown in each cell, with hyperlinks to the results in other worksheets. In the result tabs, for Hypothesis 1, “FC_time_8 ” is 8Hr / 0Hr fold change for all cell lines (both sensitive and resistant). “FC_time_24 ” is 24Hr / 0Hr fold change. (FC > 1 indicates upregulation after treatment; FC < 1 indicates downregulation.) For Hypothesis 3, “Dir_int_8” or “Dir_int_24” are directions whether the fold changes over baseline (FC = 8hr/0hr or 24hr/0hr) is larger or smaller in sensitive cell lines as compared to resistant cell lines. “p-value” and “FDR” are the Wilcoxon statistic values. A single sample overview of proteins and posttranslational modifications that were both identified and quantified is provided in the Data Summary worksheet

Genes (41): ADAM9 AFAP1L2 ANXA2 ARHGAP42 BCAR1 CASKIN2 CDK1 CDK2 CDK5 CLDN3 CRK CRKL EEF1A2 EGFR GPRC5A GSK3A HIPK3 LYN MAPK1 MAPK14 MAPK3 NEDD9 PEAK1 PPP1CA PRAG1 PRKCD PRP4K PTK2 PTPN11 PTPRA PTTG1IP PXN SDCBP SHC1 SIRPA TGFB1I1 TNK2 TNS2 VIM VTA1 YES1
Column: mmc2.xlsx-H1_pTyr_0v8Hr-GeneID; mmc2.xlsx-H1_pTyr_0v24Hr-GeneID; mmc2.xlsx-H2_pTyr-GeneID; mmc2.xlsx-H3_pTyr_0v8Hr-GeneID; mmc2.xlsx-H3_pTyr_0v24Hr-GeneID

Genes (388): AATF ABHD11 ACAA2 ACADVL ACAT1 ACLY ACOT13 ACOT9 ACTA2 ACTB ADIRF ADNP AHCY ALDOA ALDOC ALKBH3 ALYREF ANXA1 ANXA2 API5 ARHGDIA ARID2 ARID4B ATIC ATOX1 ATP5F1A ATP5PD ATP5PO ATRX BBS9 BCL9L BLVRA BOD1L1 BRD1 BRD2 BRD3 BRD4 BRD8 BRF1 BRPF3 C11orf58 C12orf57 C19orf53 C1QBP CAPZA1 CASP8AP2 CBFB CBLL1 CCAR2 CCT6A CCT8 CDK1 CDK13 CFL1 CHD4 CHMP4B CLIC1 CLTA CMTR1 CREBBP CRIP1 CSE1L CSRP1 CTTN DAXX DBI DDX21 DDX24 DDX42 DDX46 DDX5 DHX15 DIDO1 DKC1 DLD DOCK6 DUT DYNC1H1 DYNLL1 EAF1 ECHS1 ECI1 EED EEF1A1 EEF1A2 EEF1B2 EEF1D EEF1G EEF2 EFHD2 EIF2S2 EIF3G EIF5A ENO1 EP300 EP400 ESF1 ETS1 EWSR1 FASN FAU FDPS FH FIP1L1 FKBP3 FLNA FLYWCH2 FTSJ3 FUBP1 G3BP1 GAPDH GLYR1 GNPAT GOT2 GPI GRPEL1 GSTO1 GTF2E1 GTF2F1 GTF2F2 GTF2I H1-2 H1-5 H2AC21 H2AJ H2AX H2AZ1 H2AZ2 H2BC11 H2BC14 H2BC18 H2BC3 H3-3A H3C1 H4C1 H4C7 HADHA HDGF HDHD3 HINT1 HMGA1 HMGA2 HMGB3 HMGCL HMGN1 HNRNPA1 HNRNPAB HNRNPC HNRNPD HNRNPF HNRNPH2 HNRNPK HNRNPM HNRNPR HNRNPU HSD17B10 HSP90AA1 HSPA1A HSPA8 HSPA9 HSPB1 HSPD1 HSPE1 ID1 ING4 JADE1 JADE2 JADE3 KAT5 KAT7 KAT8 KHSRP KMT2A KMT2C KMT2D LDHA LDHB LMCD1 LMNA MAML1 MATR3 MCM4 MDH2 ME2 MEAF6 MED12 MED6 MEF2A MEF2D MKI67 MLLT1 MLLT11 MRGBP MRPL47 MTHFD1L MTHFD2 MTREX MYBBP1A MYC MYH10 MYH9 NAA50 NACA NASP NAT10 NCOA2 NCOA3 NEDD8 NELFB NELFE NMT1 NOLC1 NONO NOP2 NOP58 NOSIP NPEPPS NPM1 NSUN2 NT5DC1 NUCKS1 NUCLEOLIN NUDT21 NUMA1 PABPC4 PAX8 PBK PCBP1 PCLAF PCNA PDAP1 PDHA1 PDHB PDLIM2 PDS5A PFN1 PGK1 PHAX PHF6 PHIP PKM PLEC POLD3 PPAT PPIA PPIL2 PPM1G PPP2R1A PRDX1 PRDX2 PRR12 PSMA6 PSMC4 PSME3IP1 PTGES3 PTMA PTMS PTTG2 PUS7 RAI1 RAPH1 RBBP5 RBBP7 RBM14 RBM26 RBM33 RBMX RDX RELA REPIN1 RFC1 RIOX2 RNF40 RPL10A RPL14 RPL18A RPL19 RPL22 RPL24 RPL34 RPL35 RPL38 RPL7A RPLP2 RPS11 RPS13 RPS19 RPS27A RPS3A RPS7 RPS8 RRP12 RRS1 RSF1 RSL1D1 RTRAF RUNX1 S100A6 SAFB2 SARNP SART1 SCAF11 SDHA SELENOH SERBP1 SET SF3A1 SFN SFPQ SHMT2 SLC25A24 SLC25A3 SLC25A4 SLC25A5 SLC25A6 SLTM SMAD4 SMARCA1 SMARCA4 SMARCA5 SMARCC1 SMARCC2 SMC3 SNRNP40 SNW1 SON SP100 SPAG7 SRFBP1 SRRM1 SSB STAG2 STIP1 STMN1 STOML2 SUB1 SUGP1 SUMO2 SUPT16H SYMPK TADA3 TAGLN2 TALDO1 TBCA TBL1XR1 TCF20 TCOF1 TFIP11 THG1L THOC5 THRAP3 TOX4 TP53BP1 TPR TPX2 TRAP1 TRIM33 TRIR TSR1 TUBA1A TUBB TUBB4B TUFM TXNRD2 U2SURP UBC UBE2E2 UBE2M UBE2N UCHL5 VDAC1 VDAC2 VDAC3 VIM WBP11 WDR33 WDR75 XRCC1 XRCC5 YAP1 YWHAZ ZC3H14 ZFR ZNF207 ZNF281 ZNF638 ZNF703 ZYX
Column: mmc2.xlsx-H1_acetyl_0v8Hr-GeneID; mmc2.xlsx-H1_acetyl_0v24Hr-GeneID; mmc2.xlsx-H2_Acetyl-GeneID; mmc2.xlsx-H3_acetyl_0v8Hr-Unnamed_0; mmc2.xlsx-H3_acetyl_0v24Hr-Unnamed_0

Genes (9): EPPK1 GOLGA1 MSLN OAS1 OAS3 OASL PPL SCAI TRAFD1
Column: mmc5.xlsx-up_across_resistant_cell_lines-GeneID
Caption: across all 3 sensitive cell lines (combined CNA, RNA, and protein p < 0.05; **Table S7**)  Table S7. Genes with consistent increases in copy number, mRNA transcript levels, and protein abundance across all three resistant cell lines or consistent increases across all three sensitive cell lines (combined p < 0.05), related to Figure 4

Genes (11): ACLY MPP2 MPZL1 NAV1 PEA15 PTPRS RAB5C RNF126 RNPEP UBAP2L UCK2
Column: mmc5.xlsx-up_across_sensitive_cell_lines-GeneID

Paper: PMC8714940
